Paper: PMC10814765
Gene lists read by software from the paper's tables and supplementary files (Rummagene). Names were converted to human gene symbols, whatever the organism studied; row order is not kept.

Column: cancers-16-00371.nxml-Table_1-Target
Genes (8): CA9, CD274, CD8A, CEACAM5, EGFR, ERBB2, FOLH1, MRC1

Column: cancers-16-00371.nxml-Table_5-Target
Genes (7): ACKR3, CD38, CD47, DLL4, EGFR, MET, TNFRSF10B

Column: cancers-16-00371.nxml-Table_6-Target
Genes (5): BSG, EGFR, ERBB2, FOLH1, KDR
